Paper: PMC6338626
Source: Rummagene, which extracts columns of genes from supplementary tables. Genes are given as human symbols even where the study used another organism, and not in the table's order.

Column: fj.201800395RR.nxml--Sensory_mediator
Caption: mRNA expression in the DRGs, with no effect on their expression in the skin (**Table 1**)  A summary of the mRNA expression of sensory mediators and inflammatory cytokines in the DRG and the skinVehicleDRGTRPV1TRPA1SPα-CGRPTRPM8TLR7TLR3SkinIL-1βIL-8IL-6TNF-αCCL5IL-17AIL-23
Genes (9): TLR7 TLR3 TRPA1 TRPV1 IL17A TRPM8 CCL5 IL6 TFF2
